Paper: PMC8669106
Source: Rummagene, which extracts columns of genes from supplementary tables. Genes are given as human symbols even where the study used another organism, and not in the table's order.

Column: main.nxml--Target_gene
Caption: as controls. Sequences of primers we have used for NRO-RT-qPCR assays are listed in **Table 3**  Sequences of validated primer sequences for NRO transcript detection in human cellsGAPDHACTBCENPECENPFASPMKIF18ATOP2AKIF20BSGO2RPL35RPS24
Genes (11): TOP2A, CENPF, ASPM, RPL35, KIF18A, ACTB, CENPE, SGO2, RPS24, KIF20B, GAPDH
